Source: Rummagene, which extracts columns of genes from supplementary tables. Genes are given as human symbols even where the study used another organism, and not in the table's order.

Genes (10): ACE, ADAM33, CAPN10, CTLA4, CX3CR1, ITGAV, PTGS2, TNF, VDR, VEGFA
Column: 1471-2156-12-8.nxml--Gene_Locus
Caption: The average number of polymorphisms included in the haplotypes was **3**  The results obtained using the methods described in this work on the 13 studies that reported complete data that suffice for the analysis to be replicatedITGAVCX3CR1CTLA4CAPN10ADAM33VDRACEFcgammaRG72/G30VEGFTNFAPTGS2

Paper: PMC3087509
